Paper: PMC6545268
Gene lists read by software from the paper's tables and supplementary files (Rummagene). Names were converted to human gene symbols, whatever the organism studied; row order is not kept.

Column: v1.xml-Table_2-Orbit_and_nasal_sinus_brushings
Genes (10): CLEC4D ADAM8 CLEC7A CXCR4 CHI3L1 ALOX5 ITGAX IL1RN TLR2 SLC11A1

Column: v1.xml-Table_2-Orbit_and_leukocytes
Genes (9): SERPINA1 TREML2 LILRB3 TLR8 NLRP3 SPP1 FN1 MMP9 ITGB2

Column: v1.xml-Table_2-Nasal_sinus_brushings_and_leukocytes
Genes (5): MMP9 SLC8A1 SLC11A1 IL1RN TLR2

Column: v1.xml-Table_2-Unnamed_4
Genes (15): APOBEC3A CDA DYSF IL1RN BCL2A1 ADGRE2 TLR2 DEFA3 IL18RAP NFE2 ACSL1 IL1R2 SLC11A1 ADM ABCA1

Column: v1.xml-Table_2-Unnamed_5
Genes (13): S100A12 MMP25 PROK2 NFIL3 TNFAIP6 QPCT SSH2 SLC2A3 SAMSN1 RASGRP4 OSM PFKFB3 SOCS3
